Paper: PMC10941743
Source: Rummagene, which extracts columns of genes from supplementary tables. Genes are given as human symbols even where the study used another organism, and not in the table's order.

Column: WJH-16-140.nxml-Table_1-IL_family
Genes (5): IL10, IL17A, IL1B, IL2, IL6

Column: WJH-16-140.nxml-Table_2-Interleukin
Genes (13): IL11, IL13, IL15, IL2, IL27, IL3, IL31, IL34, IL4, IL5, IL6, IL7, IL9
